Paper: PMC9249984
Source: Rummagene, which extracts columns of genes from supplementary tables. Genes are given as human symbols even where the study used another organism, and not in the table's order.

Column: CAM4-11-2711-s002.xlsx-Table_S6-Table_S6_Hub_genes_within_blue_module_that_have_strong_correlation_with_blue_module_eigengene
Caption: clustered (Figure 2A‐D) and obtained five immune subtypes, namely IS1‐IS5 (Figure 2H and J, **Table S1, S2**)  Table S1‐S6  Click here for additional data file
Genes (72): APOBEC3G, ISG20, FPR1, FCER1G, TMSB4X, LILRB3, CSF2RB, MSR1, CD14, CTSL, RNASE2, RAC2, FCGR3A, ENG, OSMR, PDIA3, CLCF1, CMTM7, ICAM1, FCGR2B, PLXND1, LTBR, CCR1, HLA-DMA, LCP2, NOD1, TNFRSF1A, CCR5, PLAU, LYN, TYROBP, GRN, IKBKE, GMFG, NFKBIZ, SHC1, TNFAIP3, MAP3K8, NAMPT, TLR2, IL15RA, TNFRSF12A, TNFRSF14, THRA, PLSCR1, RELB, S100A11, APOBEC3C, PROCR, HMOX1, FCGRT, HLA-DRA, SLC11A1, IL4R, IL10RB, TYMP, UNC93B1, IFI30, BCL3, ITGB2, C5AR1, TNFRSF1B, PLAUR, LTBP2, IRF1, CTSB, CD4, HFE, MAPT, IFNGR2, SOCS3, CD40
